Gene lists read by software from the paper's tables and supplementary files (Rummagene). Names were converted to human gene symbols, whatever the organism studied; row order is not kept.

Genes (8): TSPO, ATP5F1B, DLD, YME1L1, FTMT, NFS1, HK2, GPD2
Column: fphar-16-1661144.nxml-TABLE_1-Gene

Genes (1134): BCAT2, SLC35F2, RPL38, YME1L1, TUBA1A, USP35, PCBP3, FGF6, POLR2B, FGF4, DPYSL2, LIFR, CRY2, CDH2, RBM15, CMKLR1, MYL6B, YTHDF3, BMAL1, EIF4H, YWHAB, UCHL1, PIAS1, CXCR4, RPL24, STEAP1, HNF4A, YTHDC1, CARS1, YTHDC2, EIF4A1, PAX8, GFRA1, RPL5, KPNB1, CBS, CHMP5, HNRNPC, SHH, ITGB5, RBBP7, SCARA5, HDDC3, LASP1, TFCP2L1, ARHGAP6, HAT1, FTL, AKT1, POU6F1, PCBP2, PAQR3, CEP290, BTF3, H2AC1, ABCC1, KRT17, GPX3, SFXN3, IL37, HADHB, XRCC5, SPTBN2, CASP6, FDFT1, SETDB1, PHGDH, PCDH20, PARL, HOXC10, TFR2, ATF4, SPAST, TGFB2, DUSP26, BNIP3, MEF2C, DKK1, SH3BGRL3, WWTR1, KRT1, MYH16, RPA2, SND1, MUC1, HMOX1, NFKBIA, NFE2L1, REST, CSTA, MCOLN1, FBXO31, DCD, AHCY, MYB, ATF6, MEN1, CIAO2A, NINJ1, FOXK1, GSTP1, DNAJC7, VIRMA, USP7, METTL17, P4HA1, PTGER3, GSS, RPS23, NPEPPS, MEX3A, RHOT1, ACLY, ID3, ALYREF, GPM6A, NQO1, SERPINB12, ARMC5, RBCK1, BGN, RPL36A, ELK4, SPP1, PNO1, TRIM46, MIF, ALDH3A2, CDC42, ALOX12B, ABCC5, SRSF8, METTL14, SPINK2, NTRK1, H2BC12, CBX3, SELENBP1, GGT1, YTHDF1, STEAP3, GSK3B, MYEOV, SSBP1, PLAG1, AIFM2, GSTO2, NFE2L2, LCP2, TMEM164, CUL4A, MDM4, BCAR3, CCNB1, TPM4, SLIRP, PHKG2, OPA1, RPL11, AIM2, RNF182, HSPG2, C1QTNF6, PSMA1, PPP2CA, SLC25A31, ECH1, ADSS2, ELOB, FFAR2, ELAVL1, CAD, DNM1L, FLRT2, CPS1, BNC1, GPX4, FANCD2, NSUN5, PKM, EEF1A1, MPO, H1-1, FGFR1, PCDHB14, DDIT4, FGF21, HADHA, NOX1, GSDMD, MAP4K4, DNAJA1, NDUFS7, CTNND1, RUFY1, ASCL4, SF3B2, CRY1, CTNNB1, DUT, USP14, TRIM69, TP53, MAPK8, HDLBP, CDKN1A, STOM, CFTR, SERF2, FUNDC1, GDPD5, GNB1, LPCAT2, CFL1, PDIA3, PFDN6, VDAC3, ZEB1, PGAM5, TRIM47, POLR2E, CRYAB, TRIB3, BRAF, PRDX6, NOX4, SLC38A1, MCM5, EHMT2, PDIA6, ALOX15, SIRT3, NOTCH2, HPCAL1, KRT14, ACADSB, KL, CCDC124, YAP1, KMT2D, ERCC6, EPHA2, CREB1, ATG16L1, MCM4, COPZ1, IGF2BP3, SERPINF1, KCTD10, FADS1, AR, CST1, NOLC1, GSTM3, PDCD1, FHL2, SPRR1A, S100A4, SPARC, VAPB, CP, DHODH, LDHB, GABARAPL1, AKAP1, PRMT1, ID1, HIPK3, HMGCR, ETFA, ADIPOR1, IL2, UBA1, NAP1L5, BACH1, IGF2BP1, TRIM54, LANCL2, FOSL2, SNRPC, ANP32B, COX7A1, RAB13, DAZAP1, ACSL5, PRDX1, PRNP, PPT1, ITGB8, VAPA, GOLPH3, RPS15, ENO1, MAP1LC3C, MAD2L2, HNRNPD, PRKCSH, ATG5, CDCA7, TYRO3, FMR1, HCFC2, UTP11, TIMP1, DDB1, PFN2, FAT1, MFGE8, IARS1, NFKB1, TRIM21, RCN2, SLC3A2, KBTBD7, TRIM3, CNBP, HNRNPA3, LRPPRC, H1-4, DLST, IFNG, PLIN2, OPN3, PLA2G4A, YY2, EGFR, ISYNA1, ITIH3, ALDH7A1, FSCN1, SEC24B, LTBP4, NAP1L4, ERN1, TOMM20, SNRPD1, KRT6B, HAS2, RB1CC1, RIPK1, CD82, ACTBL2, ADAR, APOC1, HRNR, SCD, ICAM1, KRT2, ENO2, EHHADH, TIMP2, PFKFB3, KLB, RBX1, ATF3, STOML2, ACTC1, SNRPD2, CREB3, NEDD4L, STK11, MAFG, SNU13, ALDH1A1, NDFIP1, SPHK1, LTF, FOXI2, EEF2, ADAM15, GJA1, LPIN1, VDAC2, CISD1, PTGS2, LILRB1, JAK2, PRDX2, SLC6A14, TEX264, RNF31, FTMT, TRPV4, UBE2D2, PIM1, SQLE, MUC20, IRF1, TUG1, PEBP1, COX5B, MAPK1, LPCAT3, SLC27A4, ZDHHC16, PRMT5, AKR1C3, RBM47, BAMBI, TRIM25, CCT8, CUL9, HTR2B, ACO1, MMD, CPLX2, YWHAE, PRPF8, PLA2G6, CALCOCO2, SLC40A1, TRIM59, VIM, XPO1, AVP, COPG2, ERBB2, BRD4, GCLM, AHCYL1, PSME1, H1-5, EIF2AK3, BIRC5, TECR, SOD2, DCAF8, CAVIN1, HAMP, HCAR1, PPIF, MAP1LC3A, SOCS2, CYLD, MDH1, KRT18, BECN1, MAP3K5, PGK1, PARK7, UBR2, ALDH1L1, SLC7A5, GPX1, ALDH1A3, H4C1, TAX1BP1, GDF15, CIRBP, OTUD4, FOXN4, IQANK1, RTL1, UBE2L3, SPC25, USP5, TXNRD1, INSR, SLC12A5, OTUD1, SNAP29, CUL4B, UBE2K, SGK2, SLC2A12, HK2, RPL34, UBE2O, XBP1, NGB, RSL1D1, TCEA1, LTBR, TRPV1, KLHDC2, ISCA2, ALDH1L2, MAL2, SMARCA4, EIF3H, MPC1, MELTF, AKR1C1, CDO1, KRT16, CDKN2A, FGFR4, ETV4, FOXO1, HSD17B11, PDK4, COPA, CASP2, SCUBE3, TNF, ZNF350, ABCA4, METTL3, TES, TFAP2C, RPS3, STYK1, IGFBP7, CPEB1, BTN3A1, SLC7A11, PLXNA4, FLVCR2, FASN, LAMTOR5, H1-3, JAM3, TMED10, KAT2A, AURKA, TRIM36, RPA3, ATL1, HUWE1, DLX2, HIVEP3, SLC25A13, MYL12A, PHB1, MDM2, CDH4, YBX1, CEACAM5, MYH9, HTR1D, IBA57, MEF2A, UFL1, GATA3, ABCB6, RPLP0, KRT5, NNT, CD44, PROK2, PDIA4, PKN2, USP11, PCSK6, ZNF706, ASXL2, BEX1, AIFM1, DNMT3B, IL1B, NOL10, SEMA5A, RPL10, RPL13A, NET1, KRT10, EIF5, LPCAT1, DPP9, MARCHF6, RUVBL2, RBBP4, GALNT14, COPG1, NOD1, PYCR1, LPIN3, RPS6, TXNL1, TPM3, HSPB6, SIRT1, IREB2, TGFBR1, CMTM5, EWSR1, IRF8, JUN, MCU, SHC1, SLC1A5, MYOF, G6PD, FKBP2, ABCB10, ALOX12, RPL30, KLF2, SKP2, DPEP1, SETD7, CD276, FHOD1, PGRMC1, PITX2, PLAUR, SENP3, HIF1A, KLF6, CDK1, CDK12, ZSCAN25, SREBF1, RUNX3, TSPO, SLC47A1, ZNF8, GRN, FLT3, MPHOSPH10, NR1H4, MAGED2, NFS1, HECW1, PM20D1, FUS, LACTB, RPL15, PPARGC1A, MMP2, MKRN1, FABP1, SQSTM1, NGLY1, EZH2, CCT3, FOXK2, MSRB3, ATM, KLF15, TBX5, FKBP3, DUSP4, ZRANB1, ATG7, DNAJA2, TUBA4B, YWHAG, PPARA, CKB, BANF1, PRC1, GSTZ1, ACVR1B, ABCC2, GUCY1A1, METTL16, SLC39A7, APOL3, NAMPT, SIRT6, IL6, EFEMP1, DUOX1, PRKCB, LRP8, IDO1, XRCC6, HNRNPL, TLR4, CAV1, PEDS1, HILPDA, GABPA, FBXW7, ALG3, ZDHHC8, USP48, EMP1, ATF2, SESN2, HELLS, HCRT, GPX7, MNT, NLRP3, TRPM4, FZD7, H2AX, USP3, KDM1A, NF2, IDH2, PCSK9, ARG2, RPS2, CCT6A, OGT, PRRX2, UBC, EGLN1, TNFSF11, HNRNPA2B1, CYP24A1, CISD3, TRIM33, USF2, MTOR, USP19, TXN, SPI1, TIGAR, ME1, UBE2N, FOXC1, CD36, IL4I1, FBXO45, NKAP, SNRPA, H2AC21, COX4I1, APEX1, STING1, PCMT1, EPAS1, FARSB, PCNA, AKR1C2, GCN1, SIAH2, PANX1, CHEK2, CTSB, KDM4A, SC5D, CALR, ANO1, TMED8, CELF2, STAT3, ANXA2, TALDO1, CISD2, OTUD5, TNFSF9, CHMP6, DNAJB6, IKBKG, LGALS1, EP300, PTBP1, ARPC1A, FOXA2, RPS12, MEMO1, SNRPA1, AGPS, POLQ, MTCH1, CCT5, ACSL4, FDX1, SELENOP, STUB1, BSG, RBMS1, FASTKD4, KRAS, SNRPF, FXYD6, ALB, PDE3B, RBMX, MYCN, YWHAZ, OTUD6A, PYM1, ZFP36, GCLC, POR, SLC11A1, SLC11A2, FXR1, DHX9, RAB14, HCFC1, SLC25A10, TTBK2, FKBP8, KRT19, PRKAA2, CD59, RARS2, STAT1, SOD1, FXN, ALOX15B, SLC39A14, ANKHD1, TNFAIP3, RIPK3, MRPL19, RETREG1, POLE2, SMARCB1, MGST1, TARDBP, TRIM6, POU2F2, GTF3C4, VCP, CDK14, ATP5F1B, NSUN2, ZC3H13, KIAA1614, YTHDF2, HJURP, RPL26, GADD45A, CCL5, MAPT, DIAPH3, TRIM26, CX3CL1, PRMT9, COMMD10, RACK1, BCAP31, MYO9B, FADS2, TBCA, TTC7B, FPR2, CCT4, ANKRD1, MDH2, PGAM1, PRKAA1, RPS6KB2, SENP1, LDHA, HMGB3, SIGLEC9, KEAP1, KRT9, HMGN1, HSP90B1, NLRP7, FABP4, LAMP2, PROM2, ANO6, TNFRSF19, NPM1, VDAC1, CEBPA, SMC3, COL5A1, RUFY3, SLC39A8, MYH10, LTBP2, FBLN1, LONP1, APOE, ASAH2, KBTBD3, NEDD4, KLF11, SOX2, UCHL5, ABCF3, USP8, TUBB4A, H1-10, DNAJC9, AMER1, SPCS2, NADK, MBTPS1, UBE2G2, TXNIP, SOX15, FOXI3, TPM1, CHPF, ACSL3, RPS7, DNMT1, HDAC10, LRFN5, ATIC, CHAC1, ANXA1, PML, HSPB1, STC1, PROX1, NAT10, USF1, ATP5F1A, EFTUD2, ALAS2, SLC38A5, FAM120A, FTH1, KDM5C, FH, TFRC, SCGB1D2, ACTR1B, APP, STC2, BAP1, HP, TRPM7, ESR1, DECR1, CA9, PCDH7, UHRF1, DHCR7, TGFB1, GCH1, PDSS2, COPB1, KPRP, SLC22A17, ITGA6, CNTNAP4, SAT2, TYMS, KAT5, PLTP, PSMD8, WBP11, CYB5R1, IGF2BP2, HMGB2, HACE1, NLRP2, ANXA5, VAMP8, SNRPB, PDCD10, HNRNPM, MERTK, CEPT1, H1-2, CLTB, ACTB, GPX2, GLS2, SELENOK, USP31, ERVW-1, NACA, HECTD3, PSAP, TPD52L2, ATP6V1E1, ALKBH5, FOXP1, CAPG, MYC, DPP4, GRK4, HSP90AA1, SRSF2, CIAO1, LPIN2, SMG9, RELA, QSOX1, SQOR, APOH, LGMN, C1QBP, KRT6A, PCBP1, NUPR1, WDR5, ANP32A, CASP8, DNAJC12, PRMT7, UBE2D3, CTH, TRIM28, CBX5, TRAF6, CPT1A, PDGFRB, ANXA3, C1QL3, ADORA2A, ELOC, KSR2, AMBRA1, ERH, CERS6, CYBB, COPB2, SNAI2, AFF3, MAP4, TBK1, IDH1, PRMT3, KPNA2, RPS3A, SLC31A1, UCHL3, NCOA4, ARCN1, SLC13A3, PRMT6, HLF, CSRP2, G0S2, DECR2, PSEN1, TP63, CYGB, SP1, YY1, G3BP1, TF, C8orf76, MAPK3, RPS4X, RNF113A, CPEB4, MAP1LC3B, GNB3, OGDH, HSPA5, TET2, RPS10, SHARPIN, UBE2J2, RB1, MALT1, HMGB1, DDHD2, CASK, LMNB1, CENPF, ANXA4, HSDL2, RPL7, BUB1B, ALOX5, SRXN1, PINK1, RPLP2, SLC27A5, ZBP1, HMGCL, LCN2, SPTLC1, RPL8, CTSZ, HMGCS1, LGALS3, RUVBL1, ULK1, ABRAXAS2, GNAS, GPI, COPE, SLAMF8, TRIM11, RAB17, CHMP1A, HSPA8, SF3B1, PLXNB2, TFAP2A, ACSL6, RPS13, KDM3B, CDC25A, PDP2, CST4, ADCY10, MUC16, RBM10, TAF15, CD274, RPL7A, PIR, TNPO1, MBOAT7, GOT1, CRIM1, FCN3, HSPA9, KLF14, SNCA, ACTR2, TUBA1B, TAGLN, SUMO1, MT1G, RPS27A, ACSL1, WTAP, USP44, HNRNPA1, ASXL1, ALDOA, SYVN1, TRIM7, WDR76, KHDRBS1, SRPK1, RPSA, GOLGA4, DDR2, ACOT7, MAT2A, ITCH, COQ2, USP10, PTEN, TBC1D5, GABPB1, COXFA4, BNIP3L, DLD, SAT1, MIOX, CTSE, SOCS1, OTUB1, C19orf12, NAP1L1, GPD2, UBE2C, MITD1, BCL2
Column: Table1.xlsx-Sheet1-Ferroptosis_targets; Table1.xlsx-Sheet1-Ferroptosis_targets_1

Genes (553): TYR, ANTXR2, MMP1, PDGFRB, HSPB1, TPO, CCND1, CSN2, GLI3, PLCB1, FMR1, CYP1A1, G6PD, MPO, GLRA3, NR1I2, NFATC2, PLCD1, TLK1, CNR1, GYPA, HTR3A, ELANE, CALR, SQLE, MAP2K2, IL6, COIL, DIO2, HSPG2, DAO, PRKCD, AKR1B10, RB1, PLAT, BRCA2, EGFR, GLYAT, ABCC2, PTPN3, PTGS2, TAS2R39, CDC25C, CSF3, KRT17, PLCD4, PRCP, STS, PDE3B, NR3C2, CTSD, CLRN3, MET, LYZ, CD40, APP, THRA, SLC22A6, DYRK1A, TRPC5, PLA2G2A, ADCY10, TGFB2, ACVR1B, HDC, HMBS, ADRA1A, SLC8A1, FOLH1, RPSA, HBG2, KIF11, PTPN11, KRT18, IGFBP5, FOS, DUSP3, COMT, EGLN2, POLH, CYP3A7, KDM1A, PDE5A, CA1, APEX1, KLK3, BRCA1, SRD5A3, RARB, SERPINB2, IGFBP1, SLC2A1, CRP, MC1R, BCL2L1, CTNNB1, CYP1A2, TYMS, ADRB1, FUT7, UGT1A6, HSPA5, MLN, GSTP1, IL13, PLA2G7, ENOX2, HDAC6, CCL26, INS, HMGB1, SLC7A11, TTR, CTRL, HMOX1, NEU3, CAPN1, CSNK2A1, ADRA2B, CA12, NAT2, CDH1, CTRC, MPIG6B, NTRK3, ICAM1, AKR1D1, TRIM24, UGT1A9, ABCC1, PZP, FYN, UGT2B17, MVD, BLM, TGM2, PRKCB, RGS4, TUBB1, BAD, CA5A, NPPA, GHSR, BIRC5, CFTR, ADRB2, GPR6, CASP14, F13A1, RARG, F12, ESR2, TP53, CLK1, SELP, KDM6B, SLC2A4, PRKCZ, ARNT, ANXA5, NFKBIA, IL2RA, MGMT, MDM4, CYCS, PITX2, PLCB3, ACACA, ADAM10, TIMP2, AKR1C4, LDLR, GATA2, MAPK3, CRHR1, PRKAA1, ERBB3, BCHE, MB, SOD2, PIK3CA, RECQL, PDE10A, EGR1, LCK, NOX1, DPP9, IGFBP6, EPHB2, CYP19A1, CA2, MMP3, MAP2K1, SELE, MAOB, LDHB, PLCE1, GLRA1, CHRM4, ULK3, F2RL1, CYP2A6, VEGFA, HIF1A, MMP7, DRD2, CA13, PARP1, GPR35, TERT, GABPA, ALOX15, BID, BNIP1, UGT1A8, PTPN1, HGF, FGF2, CXCL8, CCL2, PLA2G4A, AKR1C1, IGF1R, TIMP1, CASP9, PTK2, CHRM3, PRL, PRKCE, NFKB1, TOP1, YWHAB, DRD3, CASP8, IDO1, POLB, VCAM1, MAPK1, GNRH1, PLCB4, PLG, TAT, NAT1, GAPDH, CHRM5, ACE, CDKN1B, PLD1, CES2, PLCG2, PTGER1, PDX1, SULT2B1, IL2, BACE1, RAF1, SRC, RXRG, TYK2, ELP1, ACP1, RXRA, GUSB, ODC1, EPO, DRD1, BAZ2B, HSPA1A, XPO1, PCNA, ADRA1D, CSN1S1, IL1B, POMC, IVL, AKR1C3, FAS, DYRK1B, UGDH, ADRA2C, PTK2B, CDK1, EGLN1, ADORA2A, PGD, HIF1AN, VWF, HSD3B2, ENDOG, MCL1, AXL, TOP2A, GATA1, CES1, MMP9, CSNK2A2, ALK, STAT3, BDNF, IGFBP3, SRD5A1, MMP14, CSF2, PON1, PLCB2, NPY, PIK3CG, EDNRA, NPC1, FPR1, EML1, POLI, ALB, MAPK8, OXA1L, CHEK1, CDKN1A, TYMP, PLAU, CCL5, KDM2A, TNFSF10, HYOU1, NTS, TUBA1B, ALOX12, PTGER3, TEP1, CTNS, GLRB, CASP6, PSMB9, ATM, UGT1A7, ABAT, PTPN2, NOS2, EPHB3, TGFA, EP300, PARP15, SLC16A1, FPR2, SLC9A1, CD4, PSMD9, EDN1, NOS3, PTGES, P4HA1, MLNR, HPGD, LDHA, CDK5R1, CNR2, QRFPR, C5AR1, UGT1A10, PGR, KDM4D, MAPK10, CDK6, PRKCG, FTO, RXRB, UCP2, CASP3, HSD17B14, APOB, CHRNA7, NR3C1, AGT, IRAK1, NOX4, GSR, SIRT1, INSR, PRKCH, TPT1, HTN3, DNMT1, MAP3K1, CAV1, IL1A, FASN, GJA1, F3, CDK5, IL18, FUT4, ELF4, CDKN2A, PREP, CHUK, LMOD1, ALDH5A1, SMAD3, CA14, CHRM2, RAB9A, KDR, NEK2, CSF3R, AURKB, LPO, AIFM1, PDGFRA, CYP2S1, MMP2, MYC, ACE2, TNF, ELN, CXCL12, NFE2L2, SP1, GRM2, SHC1, GLI1, ACHE, ALOX5, KDM3A, CA3, SULT1A1, LMNA, PLA2G4B, TDP1, PRKCA, KDM4C, IGFBP2, BCL2, THRB, PTGER2, SPP1, KNG1, PTPN7, PSMB1, TP73, CA4, PGAM1, SLC29A1, GABRB1, CA7, IGFBP4, TPMT, MAPT, HDAC5, ERBB2, MAP3K14, KCNJ11, XDH, CHRM1, TAS2R5, PDE3A, TOP1MT, GFER, CA6, PON2, G6PC1, AKT1, ERN1, DHFR2, UGT2B7, NTSR2, PYGL, IER3, CA9, TSPO, CAMKK2, OPRM1, AMY1A, P4HTM, CSNK2B, AHR, CYP3A4, ADRA2A, PTS, ERF, CYP2C19, HSPA4, CAT, CA5B, ESR1, ABCB1, DDIT3, MAOA, NR4A1, MMP13, SERPINE1, SLC6A5, NFE2, SHBG, KDM5C, CHEK2, ELAVL3, RGS10, SELL, HSPB2, HRAS, PTGS1, SULT1A3, KDM4A, LGALS3, SYK, HSD17B1, TLR4, AVPR1B, ERAP1, PTEN, PLCG1, RORB, CGB5, HBG1, CDK2, AR, PTAFR, POLA1, RHOG, CYP3A5, PTPRU, SRD5A2, XIAP, EHMT2, UGT1A3, PYY, PRKAB1, FADS2, ITIH4, BAX, SOD1, PTPN6, KDM4E, CYP2E1, UBA2, PDCD6IP, CDC25B, STAT1, EGF, FKBP4, DPP8, PIN1, RGS14, UGT1A1, CDK4, RAB13, ST3GAL3, DPP4, JUN, GALNT2, KAT2B, MAPK14, AKR1C2, CDC25A
Column: Table1.xlsx-Sheet1-GA_targets

Genes (472): GZMB, SLC40A1, UCHL1, ACAT1, BCS1L, PPIF, MAP1LC3C, MRPS16, STUB1, KIF5B, CYC1, NEFL, SDHD, ATG5, CLPP, COX4I1, NDUFA9, BCL2, SDHA, TUFM, PCK2, BECN1, FBXO7, OPA1, PDHA1, SUCLA2, COQ3, TOMM7, UCP1, COX17, NDUFS6, CSNK2A2, GDAP1, HMGCS2, GZMA, BNIP3L, TRIM45, VDAC2, USP30, ADCY10, GABARAP, DIABLO, HK2, COX5B, BAX, SHC1, FKBP8, NDUFA12, MIGA2, SEC61G, ULK3, BAD, HDAC6, MRPS18C, SREBF2, MRPL49, COX7B2, MAOA, PTRH2, TOMM40, PINK1, PPID, MTHFD2, MRPS33, COX6A1, SOD2, ATG4A, ATP6V1C1, MAPK8, COX6B1, TSC2, TAFAZZIN, MRPS18A, FTMT, TFRC, WDTC1, ABI2, NDUFV1, MRPL12, KGD4, WDR45, DLD, ADCK1, ATP1B1, BNIP3, AIFM1, NDUFS5, NDUFB5, MAPT, MT-ND1, H1-2, CFL2, FZD5, CHDH, ATP1B3, CRYZ, GATD3, OXCT1, SCP2, SCO1, SFXN5, HAP1, MT-CO2, PARL, UQCR11, SURF1, NDUFA2, MARK1, NDUFC2, NDUFS3, MAP1B, MT-ATP8, SLC25A14, NDUFA10, HSCB, VPS13C, TOMM70, ECI1, MRPL27, COX6C, NECTIN2, HIF1A, MRPL40, RHOT1, GOT2, ATG4D, MRPS30, COX7A2L, EIF2AK1, COX7B, FBXL4, PRKN, RIMOC1, FEZ1, THG1L, SLC25A5, UBE2A, SYBU, MFN1, CP, MRPL13, ATP5ME, CYP27A1, MRPL32, ULK2, CAMKK2, ATP6AP1, ATP5PD, SLC25A39, MRPL36, NDUFB3, ATG13, CKMT1B, BCL2A1, PCCB, SFXN2, BAK1, NDUFB1, RETREG1, GPX4, MTX2, UQCRC2, PDK3, LRPPRC, OPTN, DNM1L, ATG12, PDP1, MUL1, PLIN5, WARS2, MRPS17, MT-ND5, SREBF1, MTCH2, ATP5MG, MCEE, MCCC2, COX5A, NDUFA6, PKD1, NDUFB7, ACTR10, GLUD1, SLC25A1, COX15, GCDH, SLC4A5, YME1L1, GSK3A, MRPL18, SLC25A32, UCP3, UQCRFS1, EIF2S1, MRPL42, SDHC, MAP1S, WIPI1, NDUFB4, USP36, CLIC4, CRAT, CTSK, CRYZL1, ZBED3, FH, ZDHHC6, ARHGAP26, MFF, SDHB, SH3GLB1, BECN2, BID, VPS13D, VAT1, SLC25A22, NDUFA1, ATOX1, MUC1, DAP3, HINT2, ABCB6, MRPL11, MT-ND6, RNF41, UXT, NOD2, CERS1, HAX1, NDUFB2, PRDX5, FUNDC1, LRBA, CYB5A, DECR1, AFG3L2, MGARP, MAP1LC3A, EPCIP, TSFM, GPD2, UQCRQ, PARK7, RCC1L, KNG1, DCTN6, NDUFB9, FDX2, SIVA1, MRPL3, ATP5F1D, MCAT, TIMM17B, NDUFS8, PRKCD, UQCRH, ATP5PO, KIFBP, GBA1, ATP5F1E, MOAP1, IDH2, MT-ND3, MARK2, ATG14, MTM1, AGMAT, BOP1, SLC25A19, VDAC3, ATG7, ATP5F1B, ATP6V1F, UQCRB, COXFA4, KARS1, ATP13A3, AGBL4, AMBRA1, ATP8A1, NIPSNAP1, NQO1, MT-CO1, ATP5IF1, MIEF1, BCL2L1, TIMM8B, ARMC1, OMA1, MIGA1, SUCLG1, BBC3, GSR, SLC16A5, LRRK2, CLUH, MEF2A, ATP5PF, UCP2, NDUFA13, HTT, NDUFA3, ATG4C, UQCR10, UNG, TIMM13, COX11, MRPL45, ARFIP2, GRPEL2, STOML2, ABL1, PLD6, GCAT, FUNDC2, CDC37, ATCAY, MT-ND2, LONP1, NFS1, ECHS1, NDUFA5, MRPS28, ATG3, ATP5F1A, NDUFV2, MT-ND4L, TRMU, AUH, CPT2, WIPI2, VDAC1, GABARAPL2, CPT1A, NDUFAB1, TLE6, CTTN, PHB2, MRPS15, ATP6V1D, RB1CC1, ATP6V1G1, TSPO, HUWE1, ATP5PB, ATP5MC2, NME3, NME4, GSTZ1, MCL1, HCCS, COX7A1, SPATA18, TIMM23, TP53, GSK3B, DMAC2L, NDUFAF1, MYO19, COX18, MIPEP, MTRR, SPAST, SLC9A2, SLC25A6, PDHB, MRPS18B, MT-CO3, MAP1LC3B2, NIPSNAP2, ATP6V1E1, GABARAPL1, NDUFC1, HTRA2, FIBP, TIGAR, ATP2A1, NDUFA8, PDHX, GIMAP5, ATG9A, MFN2, NDUFV3, NDUFS7, AGTPBP1, MT-ATP6, OGT, PRKG1, SQSTM1, MAPK14, MSTO1, ATG10, NDUFB8, PRODH, COX7C, NDUFA7, ULK1, FIS1, ATP13A2, ATP5F1C, WDR45B, TRAK1, MT-CYB, IRGM, ACADSB, UQCRC1, NR4A1, BRAT1, MAP1LC3B, FDXR, HSBP1, PISD, ATP5MC3, SLC25A17, MIEF2, DBT, SNX30, COX7A2, RHOT2, UBB, ATG2B, ATP5MF, NT5M, COX6A2, BCL2L11, STK11, ATP5MC1, SNX7, NDUFS2, SLC25A27, AFG1L, ARMCX3, FBXW7, ATG9B, DUT, HSD17B10, SERPINB5, ATP6V1B1, TIMM10, DELE1, PLS3, ATG2A, COX8A, SLC9A5, KAT2A, BHLHA15, TRAK2, SLC25A4, TFAM, SPATA33, PMAIP1, CHCHD3, TXN, GSTO1, SCO2, MT-ND4, NDUFB10, CASP3, NDUFB6, PRKACA, NDUFS1, NDUFA11, SLC16A3, AK2, ATG4B, CISD2, ALDH6A1, GCK, PID1, NDUFS4, CASP2
Column: Table1.xlsx-Sheet1-Mitochondria_targets; Table1.xlsx-Sheet1-Mitochondria_targets_1

Paper: PMC12708275
